Paper: PMC8483634
Gene lists read by software from the paper's tables and supplementary files (Rummagene). Names were converted to human gene symbols, whatever the organism studied; row order is not kept.

Column: fonc-11-729230.nxml--Markers
Caption: obtained similar results using the GEPIA database, and our analysis results are shown in **Table 2**  Correlation between ADAM12 and immune cell-specific markers in COADCD8ACD8BCD2CD3DCD79ACD19CD86CSF1RCD68IL10NOS2PTGS2CD163VSIG4CCR7CEACAM8KIR2DL1KIR2DL3KIR3DL1KIR3DL2HLA-DPB1CD1CSTAT4STAT1GATA3STAT6BCL6IL21STAT3IL17AFOXP3CCR8CTLA4LAG3
Genes (34): STAT1, CCR8, VSIG4, CD68, CTLA4, CCR7, CD8A, BCL6, GATA3, CSF1R, CD19, CD2, CD79A, CD8B, IL10, CD1C, KIR2DL1, CD163, NOS2, IL21, HLA-DPB1, CD3D, CD86, FOXP3, CEACAM8, STAT4, KIR3DL2, IL17A, KIR3DL1, KIR2DL3, PTGS2, STAT6, STAT3, LAG3
